Source: Rummagene, which extracts columns of genes from supplementary tables. Genes are given as human symbols even where the study used another organism, and not in the table's order.

Genes (46): SOX18, REL, PRDM6, ATF4, DACH1, SATB1, TCF21, IKZF1, LYL1, FOXP1, SON, CENPT, ARID5B, EPAS1, CEBPA, SPI1, POU2F2, AR, LEF1, TBX5, TSHZ3, HEY1, NKRF, CREB5, MEOX2, PKNOX2, TBX3, FOXF1, JUND, PAX5, TSC22D1, CENPA, ETV5, CREB3, JUN, TCF4, GATA3, MSX1, STAT4, GATA2, ERG, BCL11A, HEYL, YBX1, HOXA5, TEAD1
Column: supplementary1_bbaa360.docx-0-Transcription_factor

Paper: PMC7799288
